Paper: PMC7363043
Gene lists read by software from the paper's tables and supplementary files (Rummagene). Names were converted to human gene symbols, whatever the organism studied; row order is not kept.

Column: NIHMS1604164-supplement-2.xlsx-Supplementary_Table_1-Supplementary_Table_1_Genomic_features_used_in_the_model; NIHMS1604164-supplement-2.xlsx-Supplementary_Table_2b-Supplementary_Table_2b_DeepLIFT_scores_for_each_predictor_for_transcript_exptression; NIHMS1604164-supplement-2.xlsx-Supplementary_Table_2c-Supplementary_Table_2c_DeepLIFT_scores_for_each_predictor_for_transcript-usage
Caption: binding sites of 171 RNA-binding proteins (RBPs)14 and predicted binding sites of 213 miRNAs15 (**Supplementary Table 1**)
Genes (927): HES2, BUD13, ZNF83, GPKOW, IKZF2, PGR, GLIS1, PRDM4, UCHL5, TAF1, E2F4, ZC3H8, ZNF513, ID2, E2F7, KLF14, ZNF664, ZNF384, ZNF530, SMARCC2, ZNF19, CASZ1, SCRT2, SALL4, ELF4, ZBTB17, YTHDC1, TCF12, EIF4A3, GATA3, BARX1, HOXA6, TNRC6A, EIF3H, NOP58, SOX6, CSHL1, HIF1A, OSR2, FEZF1, RAX2, NFATC1, SP140, PCBP2, SIX1, PAX6, PBX3, DDX59, ZNF280D, DLX4, ZGPAT, ARID1A, LARP4, ATF4, GLI3, KMT2A, ZNF281, TBP, NR5A1, MGA, CUX1, ZSCAN5B, RUNX2, SP4, MYC, RFX3, IKZF1, STAT5A, TAF15, ZNF282, CNBP, SMARCE1, ZNF136, ZNF331, ZNF418, MSX1, ZNF529, GMEB2, FMR1, NFE2, ZNF558, ELK4, TGIF2, HIF3A, CAPRIN1, ZNF350, DKC1, NKX2-3, ZBTB26, METTL14, MYF5, EOMES, PUM2, GRHL2, HOXA7, NONO, ZNF189, SUMO2, DUX4, KLF11, ZNF639, RPS11, PHOX2B, FOXM1, ARID1B, SOX11, CEBPB, ZNF589, ZNF157, NFXL1, TCF7, ETV4, CDX1, ZNF692, FIP1L1, ZNF143, RPS3, ZNF595, ZNF217, ZNF280A, ZNF407, ZSCAN5C, KLF6, AARS1, ZNF8, HNF1A, AGGF1, ZNF239, EMX1, LIN28B, NKX2-1, ZNF76, MAX, HOXA10, MBD1, FXR2, FTO, ARNT2, ZNF214, RBM27, SMAD4, ASCL2, GRHL1, NCOR2, KLF8, GLIS3, PPARG, ZNF419, HNRNPUL1, EIF4G2, RFXANK, EZH2, ZNF10, ZNF316, SCRT1, E2F2, NFATC4, KLF7, RUNX1, EIF3A, SUGP2, PRPF8, HBP1, DEAF1, LHX4, SMC1A, MXI1, HOXC13, IGF2BP2, NKX6-1, GLI1, ZNF394, BCL6B, WDR33, RTCB, ZNF354A, NFIL3, ZNF629, CREB1, RBM10, ZNF701, BMAL1, FASTKD4, SFPQ, SKI, ZNF610, ZNF770, FOXR2, SMARCC1, ZNF169, ZNF574, RELB, FUS, BRD4, CDX2, MIER2, SIX2, HOXD1, RFX5, SIX4, ZNF644, AHR, BCL11A, IRX3, MSX2, HAND2, DMAP1, QKI, RXRB, ZNF30, MAFK, HMG20A, ID1, RBPJ, ZNF75A, FEV, PRDM9, CPSF2, MIER3, YWHAG, MAF, CEBPG, ARNT, AR, ZNF532, OTX2, PBX2, ZNF512B, MNX1, NIPBL, ZNF554, ZSCAN2, TARBP2, ZNF317, ERF, INSM2, ZFP42, ZNF501, GATA2, SRF, ILF3, ATF3, ZNF213, PPIL4, KDM5B, USF1, ZSCAN16, ZNF507, EIF3D, CPSF6, RUNX3, KAT8, CPSF4, ZNF263, ZFP64, ZNF35, HAND1, PAX5, GATAD2B, NSUN2, KLF3, FOXK2, HOXA13, TP63, ZBTB12, HHEX, FOXQ1, CREM, SNAI2, SOX4, ZSCAN22, NKRF, ZNF626, IGF2BP3, CEBPD, KLF17, HSF2, NSD2, KHSRP, KLF1, JARID2, ZNF202, ZSCAN5A, PPIG, SP7, ZNF391, E4F1, ZBTB44, NKX3-1, HNRNPA1, ZFP69B, GLIS2, BCCIP, KMT2B, ZBTB6, NPM1, TFEB, ZNF548, HOXD11, FOXC1, THAP11, ZBTB20, HNF4G, CDC40, KDM5C, ZNF618, STAT3, NFATC3, NFIB, EGR3, HNRNPK, MEIS2, ZNF37A, MOV10, XBP1, NR1H2, SMC3, HOXC9, CDC5L, SND1, ZNF366, SOX3, WT1, ZNF687, MITF, IRF1, BHLHE40, SMARCA1, BARHL1, ZKSCAN1, FOSL1, ZSCAN29, NR1I2, CPSF3, ZBTB7A, RFX1, APC, GATA6, SOX2, OVOL3, ZIC2, TBPL1, ELF5, MCRS1, ZNF22, ZNF560, HOXB8, SREBF1, ZNF586, TCF3, ZNF426, ZNF274, KLF4, HLF, YY2, NKX2-5, MTA2, ZNF236, ZNF512, SF3A3, BATF, ZEB2, ALKBH1, CELF2, IRF9, HOXC8, SP2, HNRNPM, FOXK1, HSF4, FUBP3, GRHL3, SP3, HOXB6, ZNF34, MTA3, GMEB1, ZNF398, RUVBL2, BCL3, RPS5, TFCP2, ZBTB7B, ZNF221, ZNF260, RXRA, DMRT1, YY1, ZNF320, E2F3, DBP, ESR2, ZNF547, KAT7, AUH, ZNF292, XPO5, NR3C1, FLI1, GRSF1, MECOM, PAX7, ZNF184, MZF1, TBXT, SP5, ZNF580, ZNF768, ZNF680, TRA2A, SIN3A, THAP1, NR1D1, ZBTB5, PRDM10, ZFP82, DNMT3B, SMAD5, SPI1, ZBTB48, ZNF502, MIXL1, ZNF423, ZNF777, NFYA, HSF1, ZNF528, HOXA4, TNRC6B, ESRRA, RELA, TP53, HNRNPH1, UBP1, HIC1, BCL6, ZNF354B, ZNF652, NR4A1, NKX2-8, ZBED5, ALX4, TIA1, ZNF250, SUZ12, TEAD3, ZNF584, ZNF16, FOXA2, MEF2D, ZNF165, DDIT3, FOXA3, ZNF577, SPIB, JUN, SP1, ZNF197, DLX6, ZNF774, NRF1, ZXDC, ZBTB33, HES4, SERBP1, TEAD4, TFAP4, HNF4A, MYOG, ZNF454, HNRNPC, FOXD2, ZNF581, HOXA9, NKX2-2, GRWD1, DNMT3A, SMNDC1, ZNF223, HINFP, EIF3B, ZNF324, YTHDC2, ZNF140, CPSF7, STAT2, MTA1, ZNF816, TIAL1, EGR1, ETV6, CTCFL, NR2E3, ZNF600, ZNF41, KAT5, ETV1, NFE2L1, ZNF792, KLF10, ZNF784, ETS1, SREBF2, ZNF382, NFE2L3, TBX21, DROSHA, ZRANB2, INO80, POU5F1, RFX2, DDX55, IRX2, GFI1B, TAL1, CTCF, THRB, SNAI1, RCOR1, CREB3, ADNP, STAT6, SIX5, ZNF101, ZNF579, GATA4, MXD4, GATA1, HLTF, NEUROG3, ZNF511, AEBP2, RORA, DGCR8, SLBP, ZNF257, KLF16, ZHX2, ZBTB16, SF3B1, SMAD2, TFDP1, ZNF596, IRF3, MYCN, NUDT21, ZNF341, YBX1, ZBTB14, ARID3B, FXR1, RBM22, ZSCAN4, VDR, ZSCAN21, ZNF436, BARX2, NCOR1, PBX1, DDX6, LSM11, METAP2, NR2C1, NR2C2, ELF3, ATF6, MAFF, EPAS1, HNF1B, TSHZ1, ZNF740, ZSCAN23, RBFOX2, MEF2B, YBX3, NR5A2, ZNF23, DICER1, ZNF2, PUS1, ZNF555, CREBL2, AKAP8L, FOSB, TARDBP, ZNF669, NFIA, H2AZ1, CIC, MAZ, HOXB13, HMG20B, ZNF766, METTL3, CLOCK, PAX8, KDM5A, HNRNPF, ZBED1, CPSF1, WTAP, SMAD1, ID3, E2F8, SNAPC4, HOXB4, NCBP2, SRSF7, ALKBH5, KLF9, ARID4B, ZHX1, SMAD3, ZNF592, GTF3A, HOXA2, IRF5, NFKB1, NEUROD1, STAT1, TCF4, ZBTB42, USF2, ZNF667, CREB3L4, DLX2, PPARD, ATXN2, U2AF1, ZNF146, MYNN, LMX1B, LYL1, KLF15, KLF13, LIN28A, ATF2, ZNF622, PTBP1, OVOL2, ZNF707, GATAD2A, ZNF224, SRSF9, ATF1, ZNF711, BACH2, FOXO1, TEAD1, RBM15, SLTM, DIS3L2, ZNF623, SAFB2, ZNF322, CREB3L2, HOXA5, STAU1, FOXA1, MAFB, ZEB1, ZNF585B, FBL, MAFG, NCOA1, TSC22D4, CEBPA, E2F6, ZNF362, SATB1, NR2F6, SSB, BACH1, TNRC6C, GATAD1, PDX1, YTHDF2, POU2F2, TFAP2C, PITX1, TFAM, PRDM1, ZNF410, DDX3X, ZNF264, ZNF449, TBX3, ZC3H7B, ZFP3, HOXB7, U2AF2, LHX2, KLF12, RBM47, MYBL2, KLF5, NFAT5, ZNF563, RBM15B, SOX15, RARG, ZNF778, HOXA1, ZNF518A, FKBP4, JUNB, FOSL2, ZNF175, ZFP28, HOMEZ, MYF6, ZNF404, ELK1, ZBTB49, ZBTB18, MYB, STAT4, FOXP2, STAT5B, ZNF85, ZNF48, ZNF433, AHRR, GLI2, ZFHX3, ZNF582, UPF1, ZBTB21, THRA, ELAVL1, IGF2BP1, ZNF791, SOX9, NFIC, RAD21, HNRNPD, ZNF549, ARID3A, FAM120A, ZNF3, SUPV3L1, NOL12, SOX10, HMBOX1, MEIS1, TCF7L1, NEUROG2, ESR1, FOXP1, PAX2, LHX3, EHF, ZKSCAN8, PROX1, RO60, PKNOX1, TCF7L2, HOXC11, ETS2, POU3F2, ZNF134, FOXO3, REST, BATF3, KDM5D, ZIM3, DDX42, IRF2, ZNF335, ZNF148, TBX5, ZNF708, KHDRBS1, ZXDB, ATOH1, TEAD2, MEF2C, EFTUD2, CREB3L1, ZNF654, FOXD3, DDX24, ZNF524, DLX1, HNRNPU, NCOA4, ELF2, PITX3, SRSF1, TOX4, ZBTB2, ISL1, ZBTB1, JUND, NOTCH3, E2F1, ZSCAN9, FOXH1, NCOA2, PPARA, ZBTB11, ZNF24, MYBL1, LARP7, ZNF133, ZFX, SF3B4, ATF7, TWIST1, MTPAP, CSTF2T, NFYC, XRCC6, MXD1, HNRNPA2B1, ZNF84, XRN2, ZNF7, NCBP3, PRDM6, ZNF597, RBM5, NANOG, ATF5, RERE, GEMIN5, ETV7, PATZ1, POU2F1, EBF3, ZFP1, RARA, SMARCA5, ZNF697, RBPMS, ZSCAN31, ARID2, HIVEP1, NFYB, JDP2, TLX1, MEF2A, SRRM4, ZNF467, VEZF1, WIZ, IRF4, SOX17, ZBED4, PRDM14, HOXC6, ATRX, FOXO4, GTF2F1, CSTF2, E2F5, GNL3, FOXG1, ZNF444, ZFHX2, ASCL1, ZNF510, GABPA, HEYL, TFE3, ELF1, ZNF329, NFE2L2, SOX5, NR2F2, EBF1, MNT, EWSR1, SOX13, ZFAT, PRKRA, ETV5, RBAK, TFAP2A, MXD3, NFKB2, MYOD1, RCOR2, EIF3G, FOXN3, ZNF490, UBTF, ZNF18, YTHDF3, RFX7, PLAG1, ZNF266, ZNF785, SBDS, MBNL2, L3MBTL4, RUVBL1, SUB1, ZNF33A, NR2F1, RLF, TP73, NOP56, GLI4, ZNF92, ZNF26, ZBTB40, NCOA3, HES1, FASTKD2, CRY1, EGR2, ZNF121, ERG, BCL11B, FOXP3, MLX, SPDEF, MIER1, FOXJ2, NR1H3, FOS, YTHDF1, SSRP1, LEF1, DHX30, CEBPE

Column: NIHMS1604164-supplement-2.xlsx-Supplementary_Table_2a-Supplementary_Table_2a_DeepLIFT_scores_for_each_predictor_for_gene_expression; NIHMS1604164-supplement-2.xlsx-Supplementary_Table_4-Supplementary_Table_4_DeepLIFT_scores_with_external_functional_genesets; NIHMS1604164-supplement-2.xlsx-Supplementary_Table_5a-Unnamed_7; NIHMS1604164-supplement-2.xlsx-Supplementary_Table_5b-Unnamed_7
Caption: binding sites of 171 RNA-binding proteins (RBPs)14 and predicted binding sites of 213 miRNAs15 (**Supplementary Table 1**)
Genes (890): ZBTB42, SERBP1, HEYL, TCF7L1, RFX3, E2F5, CSTF2T, YBX1, E2F4, TNRC6C, ZNF10, FBL, ZNF257, UCHL5, ERG, HNF1A, HIF3A, ZNF586, ZBTB40, NSUN2, ZNF384, AEBP2, USF2, IRX2, ZNF148, SNAPC4, ZNF263, STAT1, SNAI1, RTCB, CUX1, KLF6, PBX3, ZNF418, BRD4, HBP1, ZNF7, AHR, XPO5, ELK4, MSX1, SF3A3, RFX5, EIF3G, SP1, FUS, KLF10, ZSCAN31, PAX2, RCOR2, SOX3, ZNF143, TAF1, EBF3, METTL3, NOL12, ZNF362, ZBED1, RAD21, ZNF83, FOXM1, ZBTB5, SNAI2, SOX10, NCBP3, MIER2, GATA2, CELF2, CPSF6, NKRF, EBF1, FOXC1, HNRNPA2B1, TLX1, ID1, SMAD3, SSB, HNRNPM, ALKBH5, SIX2, PUS1, TBP, KAT7, SND1, ZNF239, ZNF350, RAX2, ZNF324, UBP1, TBX21, HSF2, DDX42, SOX6, ZNF766, BHLHE40, ERF, STAT5A, ZSCAN29, ZNF250, NANOG, ILF3, NFXL1, ZRANB2, BUD13, FOXO4, FLI1, TFAP2C, ETV4, FOXP3, DDX55, KLF1, ZGPAT, PRDM4, ZNF22, ZNF579, NCBP2, GPKOW, ZNF629, DMRT1, ETS2, MAFK, ZNF610, TFAP2A, ID2, ATF1, MAFF, SPIB, STAU1, NR2F2, SOX17, ZFP28, NFKB1, ZBTB33, KLF13, PBX2, ATF3, FOXA1, JUN, ARID1B, MYOD1, ZKSCAN1, ZNF816, ZSCAN22, ZNF596, FOXK2, YBX3, GATA3, PCBP2, RCOR1, ZFX, ZNF511, THAP1, TAL1, ZNF146, IRF3, MTA2, YY1, NPM1, MNT, FOXN3, NFAT5, SAFB2, TBX5, LHX2, EOMES, TEAD2, ETV5, PDX1, NCOA4, HOXA4, ZNF35, SMAD5, ZBTB26, MEF2A, MAFG, ZNF467, XRN2, ZNF791, ZNF157, SRSF1, ZNF16, KLF8, IRF2, TCF12, DDX24, SRF, ARID4B, PRDM10, ZNF529, SLBP, GLIS2, HNF1B, NR5A1, MCRS1, TCF7L2, SLTM, ZNF558, ZXDB, DKC1, BARHL1, ZNF622, HHEX, FOXD2, HNRNPD, ESRRA, NEUROD1, FTO, ZNF266, ZNF554, KLF5, RBM10, ZNF555, YTHDF3, XBP1, RORA, ZFAT, RARA, ELF2, EGR1, STAT5B, MEF2C, SUGP2, LIN28B, ZNF574, RPS5, NIPBL, KAT8, THAP11, EZH2, ZNF580, KLF7, RARG, JUND, LEF1, WDR33, ZXDC, HNF4A, ARNT, ZNF597, GLI2, ZNF777, SMAD2, FOSL1, E2F6, MEIS2, ZNF502, CNBP, DBP, TFE3, ZHX2, RO60, ZNF236, ZNF41, RUNX1, ZBTB17, ZC3H7B, HOXA9, ALKBH1, BACH1, HOXD11, ZNF667, IGF2BP3, SREBF2, ZNF133, DLX4, GABPA, MITF, NFE2L2, MTA1, GLI4, HLF, ZBTB7B, ZNF8, NRF1, TBX3, ZNF264, ZNF382, ZNF3, ZNF711, FOXH1, ZNF530, GEMIN5, TSC22D4, GATA6, FOS, ZNF426, ZNF687, GLI1, TP63, ZNF398, PRDM6, GRSF1, FXR1, EIF3H, SPDEF, ZBTB14, FOSB, KLF14, RPS11, KLF15, EGR3, ZNF549, NEUROG2, ZEB1, PUM2, E2F7, ZBED5, STAT2, EIF3B, ZNF774, NFKB2, IGF2BP1, CEBPA, DNMT3B, JUNB, TSHZ1, KDM5D, ASCL1, CSTF2, HOXC11, KMT2A, FOSL2, HOXA7, ZNF595, EIF4A3, SMARCE1, KHSRP, MXD4, CAPRIN1, ZNF512B, GMEB2, ZNF768, ZNF24, AGGF1, EIF4G2, SUZ12, NSD2, RUNX3, PRDM9, DROSHA, YTHDC1, INO80, HOXC13, MIER1, TEAD1, ARID1A, GLI3, OTX2, KLF11, E2F1, ZBTB21, AR, ZNF213, CDC5L, ZNF623, NR3C1, SP5, LMX1B, ADNP, PITX3, EWSR1, ATOH1, GLIS3, GRWD1, SF3B4, ZNF618, PAX8, SOX13, STAT4, PGR, BCL3, XRCC6, FMR1, GATAD2A, PLAG1, SMC3, ZNF320, MYOG, ZNF281, FASTKD2, SFPQ, ZNF548, RBM47, LHX3, ZNF260, MXI1, POU2F1, IGF2BP2, GRHL3, TFAM, ZNF639, ZHX1, ZNF669, NKX2-1, NUDT21, MECOM, DDX6, ZNF2, SP3, EGR2, FOXR2, MAZ, DDX59, DHX30, ZBTB16, ZBTB48, ZNF436, NCOA3, NFE2, RFX7, FKBP4, HNRNPA1, ZNF644, TCF4, YWHAG, SMC1A, POU3F2, ZSCAN5B, ZBTB1, FOXA2, METAP2, RUVBL1, CPSF4, ELF1, RBM22, IKZF1, NKX2-3, SALL4, ZFP82, KLF4, KAT5, ZNF707, ZNF410, ZNF528, ZNF394, PATZ1, DEAF1, IRF5, UPF1, ZNF577, EFTUD2, SUB1, RBM15, MYBL1, ZFP64, GTF3A, ZBTB12, RFXANK, SIX1, ETV6, SMNDC1, NKX2-2, ZBTB44, TCF7, TIA1, ZNF75A, IRF9, ZNF652, SOX4, LARP4, ZSCAN16, INSM2, ETV7, HAND2, TBPL1, ATF2, ZFP69B, PRDM1, FEV, TIAL1, BCL6, CPSF3, EIF3D, ATRX, GLIS1, SATB1, SOX2, TFDP1, SPI1, ESR1, SIX4, RFX1, CPSF7, FOXD3, ZNF366, ZNF524, CREM, HNRNPC, PPARG, DLX1, SRSF7, CPSF1, ZNF785, METTL14, GRHL2, ISL1, TARBP2, TBXT, ZNF701, NFIC, ELK1, ZNF84, ZNF280D, SUMO2, SOX5, NCOA2, TNRC6B, MAFB, LSM11, FOXO1, E2F2, CIC, PROX1, NOTCH3, GNL3, HNRNPU, HMG20A, HNRNPF, ZBTB18, EHF, CSHL1, QKI, YTHDF2, YTHDF1, SP2, ZNF708, SP140, ETV1, TFAP4, ZNF329, HOXD1, ZFHX2, ZNF85, RFX2, HINFP, GMEB1, ZNF792, DLX6, FASTKD4, THRB, HES2, ZNF76, POU5F1, ZSCAN5C, PAX6, E2F8, CREB3L2, AHRR, ZNF175, TFCP2, SSRP1, SOX9, MAF, PRKRA, NFYA, NCOR1, DIS3L2, SMARCC2, HOXA1, RELA, MXD1, BCL11A, JDP2, FOXK1, ZNF48, RBM15B, ZNF189, ZNF512, ZFP3, RXRB, DNMT3A, KLF3, ZNF224, ZNF584, ZNF134, CREB3L4, NOP58, HIC1, ZNF692, ELF4, ID3, RBM27, BARX2, HOXB6, HNRNPK, SMARCC1, LIN28A, FUBP3, ZNF592, ZNF518A, YY2, RBFOX2, HSF1, ZNF92, ZNF30, MLX, MYCN, SREBF1, HOXC8, CDX2, ZSCAN23, PPARD, ZNF317, NR1D1, FOXJ2, GATAD2B, PBX1, ZNF202, NFATC1, TRA2A, CREB3L1, ZNF354B, BATF3, MEF2D, ATF5, HNRNPH1, FAM120A, HOXA6, NFIL3, CEBPG, ZFP42, NONO, CEBPD, ZNF589, ZBED4, ASCL2, CTCF, HOXB13, NR1I2, NR2C2, DGCR8, GFI1B, MYC, IRX3, H2AZ1, SRSF9, DMAP1, HES4, ZNF581, STAT3, RERE, GATAD1, ZNF322, FOXO3, RUNX2, ZNF510, GTF2F1, ZSCAN2, MIER3, L3MBTL4, ZNF316, ZNF407, U2AF1, STAT6, E4F1, MBD1, UBTF, SBDS, GATA1, SF3B1, SRRM4, SUPV3L1, NFYC, GATA4, SKI, PITX1, ZNF449, ZNF547, MOV10, EIF3A, SMARCA1, ZNF423, PPIL4, NR2F1, TWIST1, USF1, CTCFL, ZNF331, FOXA3, E2F3, ATF4, CASZ1, VDR, CREB1, ZNF654, ZNF121, MBNL2, ATXN2, NCOA1, ZKSCAN8, ZBTB6, RXRA, ZC3H8, ZNF197, OVOL2, IRF4, ZNF778, ZNF600, LYL1, BARX1, ZNF697, ZNF184, NKX3-1, ZNF784, ZNF282, TP73, ZIM3, PPARA, ATF6, IKZF2, SP4, ZNF507, ZNF560, KDM5A, BMAL1, POU2F2, FOXG1, ZNF18, ARNT2, HES1, MGA, ARID3A, TARDBP, PAX5, SOX11, HMBOX1, TAF15, FIP1L1, PAX7, ZNF140, SP7, MYNN, ZNF585B, ARID3B, REST, MAX, HNRNPUL1, NOP56, ZNF770, NFATC3, ZNF433, JARID2, EPAS1, KLF12, GRHL1, HAND1, BATF, SCRT2, SMAD1, ARID2, MYF5, CLOCK, NCOR2, RUVBL2, BCL11B, OSR2, SMAD4, ETS1, NR2F6, YTHDC2, AARS1, ZNF223, NKX2-5, ZNF33A, MEIS1, WTAP, VEZF1, NR4A1, LARP7, DICER1, ELAVL1, ALX4, RELB, CEBPB, HIVEP1, CEBPE, MEF2B, ZNF354A, CPSF2, FOXP1, HOXA10, NFYB, HOXA13, NR2C1, MXD3, PPIG, ZSCAN9, U2AF2, APC, RBM5, HOXA2, KMT2B, KHDRBS1, NR1H2, HLTF, WT1, ZBTB7A, ZNF101, DLX2, TNRC6A, ATF7, ZSCAN5A, ZSCAN21, OVOL3, DDX3X, MIXL1, MZF1, ZIC2, HOXB4, SCRT1, KLF9, NR5A2, AUH, KLF16, KLF17, FOXP2, HIF1A, HMG20B, ELF5, TOX4, AKAP8L, HOXC6, ZNF217, TGIF2, PTBP1, MYB, DUX4, FXR2, CDC40, TCF3, ZNF341, MTA3, TEAD3, ZNF563, NFIA, KDM5C, ZNF274, NFE2L1, HNF4G, ELF3, FEZF1, ZNF490, MTPAP, TP53, RBPJ, ZBTB20, PRDM14, ZNF34, NR1H3, MYBL2, PKNOX1, RBPMS, ZSCAN4, ZFP1, HOXA5, ZBTB11, SIX5, ZNF444, KDM5B, NFIB, ZBTB2, ZEB2, CREB3, ZNF165, ZNF680, TEAD4, HOXC9, ZNF582, BACH2, ZNF391, BCL6B, BCCIP, IRF1, ZNF335, SMARCA5, RPS3, PHOX2B, ZNF280A, HOMEZ, RLF, ESR2, ZFHX3, ZNF664, EMX1, RBAK, CRY1, ZNF37A, ZNF740, PRPF8, SIN3A

Column: NIHMS1604164-supplement-2.xlsx-Supplementary_Table_6-Supplementary_Table_6_Critical_TFs_for_DE_prior_rank
Caption: binding sites of 171 RNA-binding proteins (RBPs)14 and predicted binding sites of 213 miRNAs15 (**Supplementary Table 1**)
Genes (723): NEUROD1, ZNF701, KLF7, KLF13, SIX1, ZNF8, ZNF224, ZNF157, SSRP1, TAL1, ZNF680, HOXA7, FOXP2, FOSL1, ZNF577, ZNF341, PAX5, BATF3, ZBTB17, ZSCAN23, RARG, BACH1, RLF, ZEB2, NKX2-2, ATF2, ZNF791, EGR2, REST, HOXA2, RARA, FOXH1, ZNF708, ZNF264, GATA6, ZEB1, ZNF260, NOTCH3, ZNF121, CREB3L2, ZNF555, GATAD2A, ATF7, SUMO2, HOXD11, FOXA3, PPARD, ZBTB44, CTCF, GMEB1, ADNP, TP53, ZBTB12, DLX4, YY1, TCF3, HBP1, ZIM3, TLX1, MIER2, ELK4, ZNF467, L3MBTL4, KLF14, SMAD2, ZNF281, RERE, JUNB, MAFF, RUNX1, ESR2, UBTF, ATF3, NCOA2, ZBTB18, ZBTB14, SMC1A, MIXL1, ZNF75A, EBF1, STAT3, ZBTB21, SATB1, FOXA2, MAX, NEUROG2, SOX2, ID2, EPAS1, FOXG1, HOXA10, MEF2B, EGR3, CDC5L, ZNF512, ZBTB2, ZSCAN4, CEBPE, ZNF362, ATRX, ETV6, IRF5, ZNF189, YBX1, HOXA5, ZGPAT, LYL1, ATF1, ZSCAN2, ZNF777, MNT, IRF4, ZNF585B, AHRR, NFIL3, NR2C1, ETV1, OVOL2, HNF4G, MECOM, ZNF320, ZNF502, MITF, FOXR2, OVOL3, AEBP2, ZFAT, GRHL1, DUX4, E2F5, ZBTB26, ARID2, SOX5, SOX4, SREBF2, NR1H3, SRF, INSM2, ZNF529, GLI1, HOXB13, PRDM9, ELF3, PRDM6, STAT5A, ZNF528, HINFP, ZNF143, NANOG, HOXA1, KAT5, HEYL, RFX5, MEF2C, SOX17, ZNF322, EZH2, KLF11, SMAD4, TEAD3, TSHZ1, SPI1, ZFP64, GLIS2, SMC3, SP2, MYF5, TBXT, SMAD5, ZNF146, BHLHE40, PKNOX1, FOXO3, MYC, ZNF490, CREB3, ZNF784, NFIB, STAT5B, ZIC2, FLI1, PATZ1, ZSCAN31, ZNF335, ZNF202, ZNF30, ZBED1, FOXK2, ZNF41, FOS, HOXC13, SALL4, MYNN, ZNF785, NKX2-5, HOXA13, ZNF816, RUNX3, CTCFL, ZNF692, HAND1, HOXA9, MGA, E2F2, TFAP4, GATAD1, BATF, ETV7, ELK1, NR2F2, NR2F1, OTX2, ZNF560, ZFP28, ZFP3, HOXC11, TBPL1, IRX2, ELF4, RCOR1, SOX10, MAFG, FOXO4, MYCN, NR2C2, HMG20B, BRD4, ZNF324, TWIST1, ERF, ELF5, HLF, ZNF792, HOXA6, MAFK, ZNF623, ARID1B, ATOH1, PAX8, MSX1, BCL11B, CSHL1, ZNF548, SP140, GATA4, FOXD2, ZNF236, ZNF654, GLIS1, ZBTB5, ZNF418, ZSCAN5A, ZNF778, SNAPC4, MYBL2, NFXL1, ASCL2, POU5F1, E2F4, ZNF436, ZNF37A, ZNF217, ZNF250, SCRT1, TAF1, NCOR2, RAD21, MIER3, RFXANK, TCF7L1, POU2F2, MBD1, ZNF592, VDR, SOX13, GTF3A, ESRRA, PBX3, FOXM1, EHF, ZNF175, CEBPD, HOXA4, FOSL2, TFDP1, HOXC8, PRDM4, GLI4, FEV, E2F1, FOXO1, TBX5, ATF5, NR1I2, PHOX2B, KLF9, ZNF391, GLI2, ZNF35, BCL3, FOXP3, NSD2, ZBTB7B, ZNF687, ZNF581, PRDM10, MXD3, ZNF579, OSR2, STAT2, ZFP42, RBAK, ARNT, TCF4, DLX6, TEAD2, RFX3, RUVBL2, TCF7L2, ZNF547, DEAF1, ETV4, ARID3B, ZNF239, ZBTB42, TFAP2C, ZNF618, TBX3, ZFP69B, HOXB6, LHX3, ZNF652, NR4A1, MXI1, ZNF507, PPARG, TP73, HSF2, HIF1A, ALX4, NCOA3, XBP1, ZNF582, ZNF266, TCF7, SREBF1, NR5A2, NFYC, ZBTB33, MTA3, ZNF629, MZF1, CUX1, ZXDB, SKI, LMX1B, CASZ1, ZNF16, FOXP1, E4F1, ZNF398, ZNF22, BCL6, USF2, BARX2, ZNF34, MEIS2, KDM5D, MAFB, ATF6, ZNF280A, ZBED5, NFYB, EMX1, THRB, SIX4, ZNF770, FOXC1, HIF3A, ZSCAN16, ZNF133, ZNF148, RAX2, GRHL2, PGR, ZNF140, DLX1, ZBTB11, ZXDC, SPIB, NKX2-1, ZNF366, SUZ12, AHR, WT1, HNF1A, SP5, POU2F1, NR5A1, SOX3, MTA2, ZNF644, E2F7, ZNF316, HSF1, JDP2, NFAT5, ZNF18, HES2, RELB, DMAP1, CREM, TEAD4, NFE2L2, KLF3, ZNF554, EBF3, RUVBL1, ARNT2, INO80, ZNF669, MYOD1, ZNF329, MEF2A, ZBTB40, ETV5, ZNF766, ZNF165, NFKB2, SOX9, CREB3L1, ZNF197, ZNF768, HNF4A, IRF3, UBP1, MTA1, TFCP2, DBP, ZNF76, FOXA1, SIX5, ZFHX3, ZNF48, TCF12, MLX, BCL6B, IRF9, ZNF563, MXD4, ZNF574, SNAI1, HNF1B, DMRT1, CLOCK, ZNF263, ZNF84, THAP11, ID1, ZBTB1, GLI3, IKZF1, KLF16, HOXD1, ZBTB7A, EOMES, SNAI2, SIN3A, ZNF317, RXRB, PRDM1, MYOG, KMT2B, ELF1, BARX1, HOXB4, ZNF512B, JARID2, KAT7, ZNF280D, RCOR2, USF1, E2F3, ZBED4, H2AZ1, ASCL1, STAT6, ZNF407, E2F6, ZNF596, ZHX2, ARID1A, FOSB, NKX2-3, DLX2, SMAD1, NCOR1, ZFP1, PLAG1, EGR1, ZNF586, IRX3, ZNF213, ZNF595, ZSCAN21, NONO, JUND, POU3F2, HES4, BACH2, ZNF511, ZNF354A, PBX2, ZFX, KLF8, E2F8, CREB1, ZNF10, KLF10, YBX3, ZNF257, LEF1, RUNX2, JUN, ARID4B, NR1D1, MYB, NFATC1, CIC, ZSCAN5B, ARID3A, RFX1, ZNF667, GABPA, ISL1, HES1, GATA3, ZBTB20, BMAL1, NR1H2, NFE2L1, HOXC6, ZNF589, IKZF2, DNMT3A, GATA1, STAT1, ZNF354B, RFX7, ZNF530, SCRT2, KMT2A, NCOA1, STAT4, SP3, KDM5C, TP63, ZNF433, PBX1, SMARCE1, HOMEZ, DNMT3B, ZBTB6, KLF12, CREB3L4, ZNF92, ZNF444, PAX2, ZNF774, ATF4, SFPQ, HIVEP1, NIPBL, KLF4, ZNF350, CEBPB, KAT8, ZNF223, ZNF394, ZNF584, ZNF697, SOX6, ZSCAN22, ZNF274, CDX2, TBP, KLF5, ZNF33A, NRF1, ZNF711, APC, ZNF83, HMG20A, ZBTB16, AR, SPDEF, ZNF639, MYBL1, NR3C1, GLIS3, PRDM14, ZHX1, MAZ, PAX7, HIC1, HAND2, ZNF184, NFE2, GATA2, ZNF423, ZNF384, FEZF1, ZNF282, ETS2, ZSCAN9, ZNF101, SIX2, IRF2, TSC22D4, PITX1, HHEX, SP7, ZFHX2, TFAM, ELF2, FOXN3, ZNF3, TFE3, ZNF24, ZNF580, MAF, NFIC, ZC3H8, PDX1, ZNF2, THAP1, HOXC9, ZNF382, FOXK1, ZNF510, MEF2D, RFX2, CRY1, ZNF558, SMARCC1, ZNF610, ESR1, NFKB1, KLF6, KLF15, VEZF1, ZNF740, CEBPG, ZKSCAN8, KDM5A, MXD1, NFATC3, MEIS1, ZFP82, NFIA, NCOA4, GFI1B, SP4, MCRS1, NR2F6, PROX1, SMARCA1, TFAP2A, NKX3-1, KLF17, PAX6, KDM5B, YY2, ERG, ID3, SP1, GRHL3, LHX2, ZNF85, ZBTB48, ZNF524, RBPJ, TEAD1, ZNF549, ZNF410, GATAD2B, ZKSCAN1, ZNF518A, ZSCAN5C, ZNF331, SOX11, CEBPA, ZNF664, ZNF600, ZNF449, KLF1, FOXJ2, ZNF707, BCL11A, ZNF426, MIER1, RELA, IRF1, RXRA, TGIF2, SMARCA5, NFYA, FOXD3, ZSCAN29, BARHL1, TOX4, GMEB2, ZNF7, ZNF134, PITX3, SMAD3, SMARCC2, HMBOX1, TBX21, RORA, ETS1, PPARA, ZNF597
